Gene lists read by software from the paper's tables and supplementary files (Rummagene). Names were converted to human gene symbols, whatever the organism studied; row order is not kept.

Genes (7): FOXA2, KRT14, KRT5, PAX2, SHH, TP63, UPK2
Column: v1.xml-Table_2-Lineage

Paper: PMC8942604
